Paper: PMC10331478
Source: Rummagene, which extracts columns of genes from supplementary tables. Genes are given as human symbols even where the study used another organism, and not in the table's order.

Column: mmc2.xlsx-Supplementary_Table_5-Unnamed_7
Genes (60): BMP2 BMP3 BMP4 BMP5 BMP6 BMP7 BMP8A BOC CDON FGF10 FGF13 FGF14 FGF16 FGF18 FGF2 FGF20 FGF22 FGF4 FGF8 FGF9 FGFBP2 FGFR1 FGFR2 FGFR3 FGFR4 FZD10 FZD2 FZD3 FZD4 FZD7 FZD8 FZD9 GAS1 GLI1 GLI2 GLI3 GLIS1 GLIS2 HHIP PTCH1 PTCH2 SHH SMAD3 SMAD6 SMAD7 SMAD9 WNT10A WNT11 WNT16 WNT2 WNT2B WNT3 WNT3A WNT4 WNT5A WNT5B WNT6 WNT7A WNT7B WNT9B
